Source: Rummagene, which extracts columns of genes from supplementary tables. Genes are given as human symbols even where the study used another organism, and not in the table's order.

Genes (10): PVR, TNFSF9, CD47, VSIR, CD40, CD274, HSPA1A, HLA-G, HMGB1, NT5E
Column: v1.xml-Table_1-Ligand

Paper: PMC13762335
